Paper: PMC6249887
Source: Rummagene, which extracts columns of genes from supplementary tables. Genes are given as human symbols even where the study used another organism, and not in the table's order.

Column: 13287_2018_1068_MOESM1_ESM.xlsx-Sheet1-Unnamed_5
Caption: and 822 downregulated genes (fold change ≥ 2.0; P (corr) < 0.05) (Additional file **1**)  List of differentially expressed genes (2.0 FC, p corr < 0.05) in human bone marrow mesenchymal stem cells (hBMSCs) differentiated into osteoblasts (day 10) in the presence of Ruxolitinib compared to DMSO. Differentially expressed genes (2.0 FC, p corr < 0.05) in human bone marrow mesenchymal stem cells (hBMSCs) differentiated into osteoblasts (day 10) in the presence of Ruxolitinib compared to DMSO detected using microarray. (XLSX 365 kb)
Genes (1022): ZCCHC24, ACRBP, MT1E, ANKRD12, CXCL2, ABRA, PCDHA13, PPM1K, TCEANC, IL11, BCL3, CYP27A1, APOBEC3B, C1R, USP22, CIMAP2, STRIP2, LBX2, ZKSCAN3, NOP14, OSBPL10, PATZ1, KRTAP4-1, ALPK2, AURKB, CCDC7, PSMC4, RETSAT, RSPO3, THBS2, CCL3, UBL4B, ARHGEF37, CLDN23, COX11, CARS1, VXN, COL4A3, FOXQ1, NLRC5, CTAG2, ABCC6, PIANP, IQCF1, TNFAIP3, UTP11, NSUN4, VLDLR, KCNA4, CRYGS, CSRP2, TUG1, PAFAH1B2, RAB11FIP1, SLC38A5, SLC52A1, DDIT4L, MAFF, RIMS1, DIRAS1, FHL3, SUSD5, TNFSF10, NDUFS2, MT1F, KCTD16, PERM1, SLC5A2, ACTG2, SERPINF1, MCM7, NF2, FAM120B, AEN, ALDH4A1, ZNF846, KCTD15, DCAF4, PTGER3, HMGA1, PPP2R1A, MECR, ZNF343, PCDHGA5, TMEM145, APLN, RACK1, LMO3, MTRR, PAX4, NOP56, THSD7A, GDF5, RIPOR2, SLC26A6, OR51E2, PHF10, F2RL2, NFE2, EXOSC7, ZMAT3, PRDX2, ZNF549, AREG, SCMH1, CDC20, SRPX, DRD4, CA13, RPS9, VDR, ARHGDIB, TMOD2, KIAA0319L, WDR86, NRSN2, PSMD13, GALNT8, RPA4, RASD1, ITGA4, RPS3, AFP, MOB3B, MAST3, SMG6, HAS3, PLXDC1, PRDM11, ACAN, TLE6, ABHD14B, TFG, FLRT3, PTCRA, RCAN2, RXFP3, ADARB2, SLC14A2, FBLIM1, IL12RB2, PRMT5, HRK, MED11, VWA3A, BCAS3, CDKL1, SCN9A, PSMB8, MT1X, VCX2, MIDN, SUSD3, RASGRP2, NTSR2, ZNF658, ADAMTSL1, ACAD9, ATG16L1, SIK1, QTRT1, AOPEP, SLC3A1, GPR52, TJP2, SCN3A, LDB2, TMEM255B, CXCL12, CFAP221, GRIK3, NIT1, CCL2, NFKBIZ, IDH3G, RAB27B, TIMP1, ZNF35, KIF1B, EI24, INAFM2, ANXA11, HYCC1, TMED9, ELMOD3, NIBAN1, CYP4B1, C11orf96, OXR1, SAA1, IGFL3, AGRN, PML, HROB, KCNC3, B3GNT8, AHSA1, DCTD, TUBA1A, LRRC27, MBD2, THBD, GORAB, OGDH, PTGES3L-AARSD1, ABHD16A, OLFML3, TNK1, LUZP2, CRYAB, OR51E1, FILIP1L, PGD, OR2T27, SOD2, CROCC, WDR33, SLC19A3, TUBA4A, SERPINA3, EHD3, GNAT1, DENND2B, DNAJC22, IGFBP5, NFYB, SYN2, ACOXL, IGF1, EGR3, HGF, CEP85, MAN1C1, ENC1, CHTF8, CNOT4, CDCP1, MAP3K8, RUBCNL, AGPAT4, IL10RB, CYB5R2, SLC16A12, FAM20A, ENDOD1, KIF22, ZNRF2, NHSL2, OBSL1, NECTIN3, IFI35, MEST, SERPINB5, GSTK1, CSRP1, HLA-B, NAV2, ACSS1, TSPAN8, ELN, F3, OPRL1, ITGA1, NNMT, SEL1L2, OR4K14, FRY, ZNF281, BCR, IP6K2, SAA2, MX2, NOX4, IL1RAP, EDNRB, GZF1, ARHGEF18, R3HCC1L, ABCC3, SH3TC1, CARMIL1, POLR3D, LOC728743, SNED1, SPHKAP, SLC1A5, LYPD8, NXF1, ADGRG2, ATP1A2, ARF3, A2M, NUAK2, VAMP5, RBM23, DLG3, HEXA, ERG28, TONSL, FGF7, PTGFR, FTL, PLA2G4A, PRKAR1B, MFSD2A, SPOCD1, ZNF705G, TSPOAP1, LUZP1, LSP1, LRRN4CL, PIP, HAS1, NKIRAS2, SLMAP, TRAPPC1, RPGR, KCNJ13, WASF2, IFITM3, JAM2, EGR1, SEC23B, IFI30, CCDC149, APOL4, GCM2, IGLON5, CDKN1C, IRF1, RPUSD4, C1orf87, AHDC1, ASS1, SULT1A4, NLGN4Y, TXNIP, PVRIG, PEBP4, OLR1, MMP2, FBXO42, B9D1, POLR2E, DMRT1, RPS27, TLR2, TNFAIP6, SMKR1, DIAPH1, CHI3L1, VPS33B, GDF15, KCNB1, IFI44L, ZBTB46, DMKN, FAM32A, CAVIN2, SLC5A3, ADGRF5, OTUD7B, MROH7, PTGER2, PRODH, SUSD2, SLITRK6, DCTN3, CDK5RAP3, SDHC, NTN5, GP1BB, PHKG1, PPCS, POU6F2, SHH, NFKBIA, P2RX3, MPPE1, ICAM5, URGCP, ST14, ZNF746, H2AB1, COL4A4, TUBB3, CHST3, SNCAIP, TM4SF1, TRAPPC12, MMP3, DPEP1, SLAMF1, GRK5, PRSS57, MAPRE3, MYO18A, BNIP1, DUSP26, NAIP, IL6, PPIE, TUT4, CCL20, RBFOX2, RNF180, PALLD, HRH2, TAPBP, NOTCH3, ICAM2, ADIRF, NUP93, ATG13, EXOC6, PLCD3, LRRK2, ASB18, S1PR4, PSMA7, PITRM1, KIAA1328, ARHGAP26, KRT18, MTCL3, CEACAM1, NPPA, PTPRQ, PLAC9, CLEC3B, FBXW7, TRIB1, B4GALNT3, CCN4, FEN1, RAD51D, PANX3, ANGPTL1, KLHL26, CSF2RB, CC2D1B, CORIN, OR1S1, GOLGA7B, SLC1A3, PARD6B, SPARCL1, MOV10, RDH10, ITIH3, PRR4, RASGEF1A, STK3, SNU13, CFAP74, TSC22D3, FOXS1, SLC25A41, ALPL, DOK2, RBBP8NL, MYH11, MGP, METTL1, LUM, CXCL8, IFT46, TNFAIP2, JAG1, GPR161, PLPP4, CIT, SEC13, WHR1, SPOCK1, TNF, SLC6A9, HADHA, OR2G2, HSPG2, COQ9, ADH1B, TRMO, MX1, ABCA13, ZBTB47, SERINC3, ERCC3, C12orf60, CCDC40, SNUPN, HPSE, PRTFDC1, SGPP2, FAM110A, PLTP, OMD, IFITM2, ARHGAP42, ULK4, TAGLN2, ORC6, KDM5C, ATP1A4, FBN2, ERBB4, DORIP1, ANO3, SLC24A5, JAK3, MYO10, RPS21, CCDC167, ITSN1, TNNT2, PFKFB4, ZNF776, FGD5, ITGA3, INMT, MGAT4A, KRT4, EXOG, DTNBP1, KIAA0408, ITPR3, GOLGA6L7, EGR2, CLMN, TMEM208, SPARC, NOP16, MS4A18, YEATS2, KCNIP4, TMEM178B, HES4, NTM, SOX13, SLC40A1, C4B, TMEM86A, POLR1E, RNF144B, KAZN, SPDYE2, PCDH18, PLA2G4C, OR5J2, DLX2, FAHD2A, STAC2, MYLK, NR4A2, UNC5B, PHKG2, AFF2, ACKR1, IFFO1, IFITM1, CLEC20A, PER3, HSPB7, COL5A3, CHST10, RPLP0, KLHDC3, MRGPRE, PLEKHB2, TRIM63, LYPD1, PES1, PRKAR2B, PCSK7, FAM153A, IGF2, CTNNBL1, FGF18, UBE2L6, ITIH4, BICDL2, NXN, PDCD11, CALHM6, LMO2, RANGRF, PIWIL4, EFNB2, SZT2, MRTFB, GDNF, H6PD, TPST1, COQ6, STAT3, GPRC5B, CLK4, EFHB, TNXB, GEM, LDHC, CAV3, CHIC1, TRIM3, TSPY10, MANBAL, SUGCT, DDIT4, POTEI, KBTBD11, VEZF1, ZNF687, PLXDC2, PTPRM, CIMAP1C, TRPM2, THY1, PASK, MDFI, SGCA, LGALS3BP, ATF3, QPRT, LPAR2, REG1A, ELL, RAMP1, FAM167B, LIF, ENHO, RFC2, WBP1L, MROH8, UTY, PHLPP2, NDUFA13, KLF6, TCEA3, CTHRC1, SPRY1, DENND2D, NEIL1, RNF20, DAG1, TAT, C15orf62, ADGRG6, SERP2, SYNPO, AKR1B10, REPS2, ITGA5, CXCL3, SERPINE1, KRT83, FLOT2, IPO13, ANKRD2, C1QTNF6, C3, ENTPD2, PDE4DIP, IGFBP3, CLPS, CYP7B1, CH25H, PLAU, C2CD2, PTPRO, PROCA1, ZGLP1, UQCC1, NR4A3, TGM2, ISG20, NR3C1, ING1, TGM1, ANKRD33B, SLTM, SV2A, PAFAH1B3, ZNF235, CHCHD5, PDZD2, GPAM, ACKR3, UPK3A, NDRG2, LASP1NB, ENPP7, ZNF608, SBSPON, TBX15, RASSF4, NTRK3, ACADL, TEKTIP1, SHC4, PCSK1, DNAH1, LFNG, NLGN3, ONECUT3, PPP1R1C, ENO1, MT1HL1, DIDO1, AKR1A1, RALYL, ST3GAL5, NEGR1, ADCK1, BSDC1, RRAD, ZNF805, CCDC3, PDLIM5, CAMK2N2, ROR1, GLT8D2, KLHL30, GPD1, ABCC9, PPFIA1, TIPE3, ZFP62, THADA, TICRR, ANK3, IGFBP4, ARHGAP22, MORC2, CLTCL1, NEK6, BMP10, RAI2, TNFAIP8, IVD, GAB1, NRN1, PEF1, LRG1, FGFR2, MSH5, DENND1A, B3GALT4, KERA, COL14A1, TMUB2, SH2D2A, IFITM10, NOMO1, ARAP1, PKM, COMP, HOXC5, STON1-GTF2A1L, HEY1, PMEL, SEL1L3, PMM2, PSMC2, ZNF560, E2F3, AARS1, EFHD1, GCNA, PAPSS2, KHDC1, ANXA6, DENND2A, HSD17B2, TMEM71, PNLIPRP1, KDM6B, HIF3A, DSEL, PPP1R1A, MDGA1, GSG1, KRT86, GSTZ1, BMPER, MRPS18B, TMEM62, STEAP3, SLC35F6, C1orf226, ETV2, ZDHHC11, FBXW4, CCDC24, PITPNM3, EIF2B4, LIMCH1, EIF4A1, ABLIM2, FAM90A7, ELMO2, PHEX, FGF1, OXA1L, ZNF610, FOSL1, CNTLN, BHLHE41, GSTM1, CERK, MEPCE, AXIN2, TNS4, NLE1, DZIP1L, YARS1, DPYSL5, USP53, SLC17A3, SELENOP, ACTR1A, PRKACA, ADAM20, SDHA, FOXC2, ANO7, GOLM2, FOXM1, SUV39H1, RERG, TMEM9, MRPS7, ELOVL1, TUBB, PLA2G2C, RAD52, ENPP1, MIA, ACSM6, ARMC2, WDR27, NLRP3, ABCF2, SDCBP2, SLC28A3, CCDC85A, IGSF10, PARVB, DNAAF3, ZUP1, SOCS3, HSPB3, PIGS, NAPB, ANGPTL5, NEMP2, CXCL1, CSRNP1, SLC2A3, WTAP, SHANK2, S100A14, PSMG3, SESN1, FOLR3, PARP12, PPIB, VPS8, FRZB, TTLL9, FAM107A, PLIN2, TGFB3, PTX3, ESYT1, PTGS1, SLC25A25, CNNM2, C19orf33, PCDH1, ACVR2B, FHL2, SBNO2, BRF1, G0S2, BCOR, TMEM8B, ALDOC, TRPC6, PRAM1, EXOC3L1, FNDC1, AMY1C, HIP1R, DEPP1, SH3TC2, MAGEA2B, NOP2, KRT14, PLIN3, KIT, RARRES1, HOXA3, LCE1D, EBLN2, MTURN, PSMB9, NXPE1, MYOM1, AEBP1, JUNB, NAV3, GALT, HOGA1, CELF2, ADRB2, SAMHD1, NCKAP5L, NAALADL1, UBAP1L, JUP, CDH2, SPP1, GRIK4, SDHAF2, AACS, KCNMB4, MCM2, CLIC3, FIS1, EDN1, EMCN, ZC3H12B, SLC7A5, CHD4, NLGN4X, ETFBKMT, STXBP1, CELA3A, EVI2A, ACTG1, ZC3H12A, ADH7, INHBA, CPNE5, ACTA1, IGSF3, MMP15, LRRC32, PLP2, METTL15, IGFBP2, WDR1, GTF2IRD1, USP21, H2AJ, VSTM2A, C1S, PTPN18, TMOD4, INPP5D, SLC8A1, LTAP1, ZNF284, TGFBI, FRMD3, WDR20, BLID, SPINK1, OSR2, SALL4, MTCH1, TPTE2, ITGB4, ZFP82, PLK5, ADAMTS14, FABP12, TUT7, PKD1, GPHA2, FAH, CDK5RAP2, HSD17B6, SNAI1, LMBR1, NAGK, KRT5, H2AC1, URB1, SLC25A35, ENO2, STIP1, SLC7A14, CDAN1, HMGCL, RNASET2, SPMAP2, MYH3, PPM1G, PDE11A, COLEC12, UVSSA, ACSM5, MED1, TEF, PLPPR4, RUNX1, PCBP2, SLA, MT1M, IER3, GAPDH, ST6GALNAC6, MDH2, RANBP3L, FLVCR2, PCDH19, P2RY6, FBXO22, PPP6R1, KRT13, KCNH2

Column: 13287_2018_Article_1068.nxml--Gene_name
Caption: PCR System (Thermo Fisher Scientific). Primers used in current study are listed in Table **1**  Real-time PCR primer sequencesACTBALPRUNX2COMPTHBS2TNFLIFSOCS3
Genes (7): RUNX2, ACTB, LIF, TNF, SOCS3, THBS2, COMP
